Paper: PMC4603342
Gene lists read by software from the paper's tables and supplementary files (Rummagene). Names were converted to human gene symbols, whatever the organism studied; row order is not kept.

Column: 12885_2015_Article_1693.nxml--Gene
Caption: To determine the quantitative expression of genes of interest, Real-time PCR was performed. After 7**2**  Primer sequences, forward and reverse, used for realtime PCR analysisGAPDHSIRT1DNMT1DNMT3ADNMT3BhTERT
Genes (5): DNMT1, DNMT3A, DNMT3B, GAPDH, SIRT1
